Paper: PMC9583832
Source: Rummagene, which extracts columns of genes from supplementary tables. Genes are given as human symbols even where the study used another organism, and not in the table's order.

Column: fphys-13-968393.nxml--TRP
Genes (10): TRPV1 TRPM2 TRPC3 TRPM4 TRPC6 TRPA1 PKD1 TRPV3 TRPV4 TRPM7
